Paper: PMC10224939
Source: Rummagene, which extracts columns of genes from supplementary tables. Genes are given as human symbols even where the study used another organism, and not in the table's order.

Column: 41598_2023_Article_35840.nxml--Protein_name
Caption: On unadjusted logistic regression, **2**  Protein biomarkers associated with progression of SSc–ILDDBNLUncharacterized protein Fragment 2RIN3PDCD6RNASE3KRT2IGHV3-49Uncharacterized protein Fragment 1KRT9LYZIGKJ3LILRA3PRTN3CDH2NEO1A1BGB3GNT2ZNF500SERPINF2BTDKLKB1PLGANPEPYBX2PON1HLA− HFETUBBCHEENG
Genes (24): A1BG ANPEP B3GNT2 BCHE BTD CDH2 DBNL ENG FETUB KLKB1 KRT2 KRT9 LILRA3 LYZ NEO1 PDCD6 PLG PON1 PRTN3 RIN3 RNASE3 SERPINF2 YBX2 ZNF500
